Paper: PMC8511491
Source: Rummagene, which extracts columns of genes from supplementary tables. Genes are given as human symbols even where the study used another organism, and not in the table's order.

Column: Data_Sheet_1.docx-2-Table_S2_Expression_levels_of_cell_type_markers_determined_by_RNAseq
Caption: gene edited point mutations in the TARDBP locus, producing heterozygous TDP-43M337V and TDPQ331K genotypes (**Supplementary Figure 1**)  Click here for additional data file
Genes (7): AQP4 CALB1 CHAT CNP GFAP LMO4 SIM1
